Paper: PMC11842988
Source: Rummagene, which extracts columns of genes from supplementary tables. Genes are given as human symbols even where the study used another organism, and not in the table's order.

Column: jitc-15-2-s003.txt--TAA_uniprot_GN; jitc-15-2-s008.txt--TAA_uniprot_GN
Genes (111): KIF20A, KLK4, EPHA2, RGS5, HPSE, DNAJC2, MET, MAGEA4, CTAG1A, BIRC7, TOP2A, KLK3, ERBB2, MAGEC2, SSX2, LGSN, TNFRSF13C, CSAG2, CEACAM5, SART3, MLANA, PASD1, MAGEC1, MYH9, MUC1, ENAH, MAGEA3, CD248, BCL2L1, LY6K, BCL2, IDO1, SOX11, DDR1, TERT, WT1, TYR, MDK, SCRN1, DKK1, TP53, HMMR, PAX3, HMOX1, DCT, ANKRD30A, IL13RA2, CD59, RNF43, CCNA1, CALCA, KIF2C, RPSA, BCAP31, ACP3, MAGEA9, MOK, HPN, BMI1, CYP1B1, ETV5, TYMS, MUC2, PRTN3, PLAC1, MFGE8, CD22, HSPH1, CD274, EGFR, LSP1, MC1R, AFP, FOXM1, BST2, UBE2C, MSLN, CCND1, MCL1, ADAM17, MAGEA1, PRAME, CDC20, PAX5, MAGEA10, TNS3, EZH2, IRS2, HSPA1B, ITGB8, PXDN, PSCA, ALK, XAGE1A, FOLR1, PMEL, HNRNPL, FLT1, GPC3, CD37, MS4A1, CA9, FMOD, TRPM8, FOLH1, IGF2BP3, TPBG, CDKN1A, BIRC5, STEAP1, CDH17

Column: jitc-15-2-s003.txt--TAA_name; jitc-15-2-s008.txt--TAA_name
Genes (96): MLANA, UBE2C, TYR, CD274, WT1, SCRN1, FOLH1, ENAH, MAGEA9, ACP3, DDR1, ANKRD30A, PAX5, STEAP1, CSAG2, LSP1, HSPA1B, DKK1, SSX2, CEACAM5, MET, LY6K, MC1R, TYMS, TERT, BMI1, CD37, MAGEA4, CDKN1A, KIF2C, MSLN, CYP1B1, PRTN3, ADAM17, ALK, BCAP31, MAGEC2, CD22, MCL1, IRS2, HMOX1, CDH17, IDO1, PSCA, TOP2A, FLT1, PASD1, HMMR, PXDN, PMEL, HSPH1, LGSN, MUC2, ETV5, CD59, TPBG, MAGEA1, ITGB8, HPSE, BIRC7, MAGEA3, SOX11, BIRC5, CDC20, FOXM1, BST2, EZH2, TNS3, HPN, PRAME, CCND1, CALCA, MAGEC1, MYH9, MDK, AFP, XAGE1B, FMOD, MUC1, KLK3, RPSA, PLAC1, KIF20A, RGS5, KLK4, SART3, PAX3, RNF43, HNRNPL, ERBB2, TRPM8, MFGE8, TNFRSF13C, GPC3, MAGEA10, CCNA1
